Paper: PMC11755174 (part 2 of 2)
Source: Rummagene, which extracts columns of genes from supplementary tables. Genes are given as human symbols even where the study used another organism, and not in the table's order.

Column: ao4c06708_si_001.xlsx-S9-Unnamed_1; ao4c06708_si_001.xlsx-S9-Unnamed_2
Genes (1096): TOP1, COX5A, RPL13, CXCR1, H2AZ2, PSMB1, EMG1, CCT4, MRPS9, SETDB1, SNRPG, DDX10, JUN, GPHN, RUNX2, DAXX, CTNNA1, RAB11A, CTBP1, ITGA1, AURKB, POLR2I, COL1A2, ABI2, TRIM28, MAPT, CASP8, IMP3, BARD1, POLR2K, ATP6V0B, HNRNPA2B1, PRKACB, JUND, RPL7A, UQCRC2, KAT2A, PSMA6, CDKN2A, NGFR, SNRPD1, RPS14, ACAN, SMAD1, RPL10L, JAK2, EIF5B, IMP4, RPL36A, PSME1, CDC27, GTF2H4, SAP30, PIAS1, PSMD8, RAD51C, CSNK2A1, GADD45B, PSMB3, YES1, EIF4A1, RPL36AL, BMPR1A, CDK9, NTRK1, IQGAP1, THBS1, YWHAZ, GTF2A2, SQSTM1, UQCRHL, RPL5, HMGA2, RXRB, PTPN4, NFKBIA, STRAP, MDC1, E2F4, ABCE1, SNU13, BRCA1, SGO1, DDIT3, CSNK1G2, CCND1, SKP2, RGS3, MYD88, ITGB7, CCNT2, NOL6, EEF1A1, PSMD2, MCL1, ARRB1, NGF, H2AC12, H3-4, MAD2L1, MET, RPL12, EGFR, EIF3M, CAT, SMAD3, H4C14, XRCC6, RAP1A, DDX49, H2AC6, PLCG2, EZH2, DSG1, INCENP, BDNF, H2AJ, ITSN1, HSPA1A, RPS16, BCAR1, TP53, DIS3L2, RPS13, RPL8, RRP9, POLR2J, SMO, STK3, XPO1, ACTA1, BUB1, RPL31, ATG4B, NUP205, MMP7, HSPH1, CREB1, WDR36, DAPK1, SERBP1, CAV1, SRC, RPL10, IL4, CAMK2D, JAK1, RPL30, ETS2, LTBR, MT-CO3, CXCR4, PPARGC1A, ATP5PD, NME1, TCP1, XRCC1, MSN, RPL22L1, SEC61A1, CSF2RA, RPS12, EIF3B, IRS1, EIF3D, PNO1, APEX1, RPS26, H4C12, XIAP, MCM2, RRP7A, DNMT1, MT-CO2, DDX47, ACTR2, IL1R1, GTF2H3, PML, PSMC2, PSMB10, SP3, NUMB, PSMB9, SFN, ATG16L1, GSK3B, RPL36A-HNRNPH2, NCAM1, RPL21, JUP, NOB1, BAG2, CSNK1E, UBC, WNT1, RPS2, UBE2L6, TANK, KIF15, TAP1, CRY1, EZR, UTP4, PICALM, FOSB, BMS1, SNRPD2, RPL27A, IL12B, TOMM20, RPS6, MTOR, E2F5, RPS3, DOCK1, FOXK2, STUB1, H2AZ1, ITGA4, NCOA1, ADAMTS14, FZR1, EIF3C, SDC1, DVL3, CDK4, FOXP3, ATP5F1A, ITPR2, KIF23, PGF, CCNB1, VCP, PSMC5, RPLP1, GTF2F1, MAP2K4, RPS15A, GTF2B, DOT1L, GSTP1, GTF2E2, KIF11, GTPBP4, RPL28, HSPB1, COX7C, DNMT3B, TNFRSF10A, RBL2, CARM1, ABI1, SUCLG2, TCEA1, RARG, NCOR2, HCK, BCAN, CASP9, CUL1, TNFAIP3, ERCC3, TBP, CRCP, NUP37, TLR4, ATG3, PLAT, FOXO3, OASL, DDX23, GPC1, H2BC14, RPL7, BCL2L11, GABARAPL1, CTBP2, SOD1, CD9, EEF1D, GPX1, GTF2A1, H4C9, RACGAP1, EIF3E, IKBKG, TLL1, CDKN1B, RNF31, PSMD11, EIF2S2, TLN1, RAD50, PSME2, RPL26L1, EFNA3, HDAC3, MDM2, NFKBIB, CREB3, DSP, PELO, COX6C, HRAS, PPARA, RARB, PPP1R8, POLH, ISCU, RPL24, UBE2D1, TJP1, STAT5A, ITGB1, EIF3G, ITGB6, BCL6, RPL22, CASP6, MAP2K7, NR3C1, PSMA1, FGFR2, GLI1, CDC25C, CXCL8, SCMH1, BTRC, GTF2H5, CDH1, ATP6AP1, ACACA, LYN, H2AC20, PARP1, POLR1H, MAPK14, IGF1, DCAF13, PXN, SUMO1, TAB1, GADD45A, EXO1, IFIT1, KIF20A, RAE1, UBE2I, GNL2, H2BC3, PSMA7, PHF21A, PMAIP1, TNF, PPP1CB, RPS10, PSMD13, PPP5C, TBL3, FLT4, ARF6, BAZ1B, MAPK8, CCNC, JUNB, NUP62, CYTH1, RPS27A, SERPINE1, CCNA2, RPS15, FOXM1, PDGFRB, MAPK3, GPX8, ITGB5, ATM, SUMO2, RSRC1, BTF3, MPHOSPH10, NHERF1, PPP2CB, RPSA, EXOSC10, AR, FZD2, MCM3, AKT2, RPA2, PSMD9, SMC4, UTP14A, ITGA6, CDK8, CHD4, ELN, UCHL5, PIAS4, MITF, COPS5, SP1, EIF4G3, RPL27, HSD11B1, SOS1, KRAS, MEF2C, GABARAP, IFIT3, EPHB2, RPL38, GLI3, EFNB1, MNAT1, ICAM1, UBE2A, OGDH, CASP3, KAT5, CHUK, LAMA2, RPS18, PIAS3, FOXO4, RPL4, FASN, ROBO1, ARF5, PSMD10, COL3A1, TAB3, ITGA7, ATR, TIMP2, H4C2, MMP2, CEBPB, MX1, ATP6V1C1, PTPN6, UBE2V1, FGF7, ESPL1, FBL, NUP93, RAF1, ETS1, BAG3, BABAM2, EPHA2, GNB1, PSMC4, PSMA3, CTTN, BCL2L1, GNAI2, MAPK1, HAT1, PSMA2, LTV1, MCM7, ATG5, NOTCH4, TSR1, CCND3, XRCC4, PMPCA, RPL3L, MYH10, H2AC25, GNAT2, TAF10, CASP2, ATG7, ELOB, EGR1, PPP2CA, MRPL17, NUP133, DVL1, PWP1, TBK1, RPL18A, SDHB, H2BC11, RBBP4, RPP38, BMPR2, NDUFA5, PLEC, PRKCZ, FOXO1, EHMT2, CDC25A, BCL2, RRN3, BLM, COL7A1, AP3B1, HSPA9, STK11, DSC2, NUP54, FLT3, LMNB1, DOCK4, PSMB5, PSMA5, NDUFA2, FCF1, RPL39L, PCNA, TXNIP, WIPI2, WASL, RPS5, HDAC6, UTP20, ITGA8, RPL29, STK39, PSMD7, TRRAP, MAP1LC3B, HSPA4, TLL2, CDK2, GJA1, NBN, EDNRB, RANBP2, UTP11, NUP107, PPIB, APP, NDC80, PTPN13, UTP15, PSMB2, FBXW7, ACVR2A, WDR3, MOV10, FADD, ITGA3, CYC1, PTGES3, AKT3, MYH9, CCNT1, RPL23A, H4C11, PSME3, TNFSF10, MCM4, ADRM1, RNASEL, COXFA4, MMP14, EIF3K, CASP1, SAP18, RXRG, ITGA5, HGF, RIPK2, CFLAR, BAX, RND3, NEDD4L, KIFC1, SEPTIN7, RPL34, YWHAH, INHBB, JARID2, RPS10-NUDT3, TP73, RSU1, H2AC21, UBE2D3, PSMD12, PHB2, H2BC5, MAX, DHX9, RPL39, HSPA1B, KIF4A, MAP3K7, RBBP7, TIMP1, UBA52, ULK1, SHC1, HSPA2, UTP14C, HDAC1, SMC3, LRP1, WDR75, EIF2S1, RPS4X, SRSF3, EIF4G2, HSPA6, CYLD, IL10, CD44, CEBPA, NFKB1, H4C8, PRC1, MAP1LC3A, RAC1, ATF4, ATG12, DCC, FN1, YWHAB, BAG4, HNF4A, PSMB6, DVL2, CEBPD, TOP2A, PUM3, PDCD11, OAS2, PTPN1, UTP18, CCR2, CRKL, H2AB1, ARID4B, ITGA2, RPA1, FAU, CCT8, PSMD14, CDK3, ARRB2, KIF2C, RPS24, SMAD5, ATF3, AXIN1, MORF4L2, CCR5, NSA2, PRKCA, HNRNPD, COL5A1, NTRK2, TGFB3, RPL11, EIF6, ANLN, SMC1A, DNAJC2, RPL35, RPS19, TRAF2, RBL1, EP300, KDM6B, POLR1E, STAT5B, TRIP6, H2BC12, MMP3, GAB1, H2BC17, UBE2C, GEMIN2, PSMD6, ROCK1, RPL26, SEC13, CREBBP, BIRC5, PSMC6, AHR, RELA, RPL23, BMP1, DNMT3A, PA2G4, H4C15, RAD23B, PTPRF, UBTF, CDK5, PSMD1, MX2, CASP4, COMMD1, HDAC2, RIPK1, NOC4L, UTP6, GLI2, MYO5B, RPS3A, CDKN1A, NUP214, LUC7L2, MAP2K6, AURKA, SEM1, MAP3K1, SIN3A, MMP9, PAK3, STAT1, EEF1G, SNRPE, CRY2, TP53BP1, TLE1, LUM, H2BC6, APAF1, RIOK1, PTPN2, RPS20, CALM1, RPS25, GTF2E1, PSMD3, H3-7, NUP98, H2AC14, PLG, TLR3, ATP5MC3, ERC1, CCNE1, YAP1, ETF1, ACVR1, DCN, H2BC1, TRAF6, MKNK1, TGFB2, RPL15, PAK1, NCAPG, ITGB3, ARHGDIA, RPLP2, SNRNP70, HEATR1, NCOR1, CLOCK, WWTR1, SMARCA4, RPL18, PSMB8, PSMA4, H4C13, RPS9, BMPR1B, CDC34, COX6A1, WDR46, PRKDC, ASPM, CCNA1, CASK, CENPF, COX8A, EGF, H2BC13, ARPC1B, POLD1, RPL32, PIK3C3, GNAI1, H2AC7, RXRA, RB1, DHX37, BECN1, NXF1, EIF3J, USP10, PRKCI, RPS28, FAS, H4C6, BTK, PIK3R1, S100A4, RPL36, TXN, NME2, CDC42, PPARG, RPS27L, SOD2, ADAMTS2, ITGB4, ITGB2, PSMA8, SMAD7, ESR1, CDC20, NOP14, ATG9A, CDK6, TFDP1, CFTR, MAPK6, EHMT1, TRAF3, POLR1B, VAV2, PSMB4, ADAMTS3, MT-CO1, CDK1, IL1RAP, PBK, BID, EEF1B2, KAT2B, MAPK9, CCNH, RPL14, CDC6, RACK1, CCL2, H4C1, H2AX, PIK3CA, RAP1B, MAPK11, TPT1, SNAI1, TGFBR1, CCND2, CTNND1, MYC, SMAD4, KIT, PARD3, ANXA2, TET2, IRAK1, RPS11, CXCR2, GRN, TNS1, RRS1, CDKN2D, DYNLL1, WWOX, IL1B, FKBP5, ITGAV, TXNRD1, UQCRFS1, NOP58, FLT1, TSC22D3, FBN1, ERCC1, EIF3F, NOP56, HSP90AB1, IKBKB, RIOK2, UQCRC1, RALA, MRE11, H2BC21, RCL1, PTK2, FOS, EIF2S3, PRKACA, IRF7, XPC, PRKAA1, FGR, EIF1AX, RAD51, KMT5A, COX7A2, MARK3, PSEN2, CENPA, SORT1, PLCG1, CACNA1D, MRPL49, RNF4, PSMD4, NRAS, COL11A1, PRDX2, TPR, POLR2G, UQCRH, PLK1, CTNNB1, MRPS7, RPLP0, ACTR3, RPS23, TRADD, TAB2, HMGB1, CHEK1, IL2, WDR31, MARK2, SKP1, ARF1, TRAF1, PSMB7, TOPBP1, HSPA8, DUSP1, COX5B, SMAD9, POLR2D, POLR2B, PPP1CA, FEN1, IL6, RPL17-C18orf32, IGFBP3, RPL19, PTEN, MMP13, RHOA, UBE2N, WDR43, KRR1, SYK, WAS, EIF1, BMP2, IFIT2, HSP90AA1, RPL37A, PRMT5, COMMD10, PTPN11, KLF5, CCL5, NUP188, FAF1, CDK7, COL1A1, HSPA5, GNAI3, TBL1XR1, CHEK2, RPL13A, PPP2R3A, HIF1A, NCOA2, CYCS, FLNA, RPS8, SMAD2, RPS29, ABL1, FYN, CDC37, H4C3, BYSL, ATF2, LCK, UQCR10, MAP3K14, ACVR1C, H2AC18, RASGRP1, VTN, EIF3A, SMAD6, ERBB4, PSMC1, XBP1, MMP1, VDAC1, PTTG1, UBB, UQCRQ, NFKB2, H4C4, CASP10, ROCK2, EEF2, RBBP8, CSNK1D, CENPE, GRB2, HNRNPM, NFE2L2, NR4A1, HBS1L, PAK2, TNC, PWP2, POLR2F, NAMPT, UTP3, CTNNBL1, TIMP3, NFATC3, SMURF2, CBL, VEGFA, EXOC4, ACVR2B, TTK, RPL3, BUB1B, POLR2L, EIF3I, SIRT1, TNFRSF1A, RFC2, EIF4G1, HSF1, WNT5A, SNRPD3, CAB39, RPL37, EIF3H, POLR2C, GTF2F2, BIRC3, SMC2, DNAJB1, CCNB2, POLR2E, KDR, ARPC4, EIF3L, NOS2, RPL10A, AKT1, UBE2D2, E2F1, COX4I1, H3C1, YY1, BIRC2, GTF2H1, GABARAPL2, TGFB1, GTF2H2, UTRN, STAT3, H4C5, CHD3, ITGA2B, UQCRB, CLIP1, ATG10, BRCA2, ERCC2, RARA, MCM5, STIP1, POLR1A, SNRPF, NCOA3, COX7A2L, H2AC1, RPL6, SOX10, H2BC12L, RSL24D1, ILK, CRK, NUP153, RPS21, H2BC9, RPL9, PSMB11, SEPTIN2, PSMC3, PSME4, SMURF1, TGFBR2, H2BC15

Column: ao4c06708_si_001.xlsx-S10-Unnamed_1
Genes (742): BMPR1A, CHEK2, APP, SRSF3, NME2, AURKB, PPARGC1A, SMAD1, CD9, H4C9, ATG5, SMAD2, PSMD12, RPL11, ROCK1, COL7A1, TJP1, ACTR2, GNAI1, RIPK1, COL1A1, CDC20, EIF5B, EIF1AX, TSR1, YY1, XRCC6, UTP4, CTNNA1, TRRAP, MMP9, CDK2, TAB2, CCR2, SNAI1, LRP1, PSMD11, PSMA3, ARF5, CBL, CEBPB, LMNB1, EGR1, BCL2, RPS14, KAT2A, NUP188, RPS16, MAPK8, VCP, GRN, TRAF6, NCOA2, RPL22, EP300, ELN, NUP214, FOXO3, PRKDC, PSME3, EIF4G1, RPL3, PTK2, RPS28, UBE2A, KIF4A, CARM1, CXCL8, CDC37, XRCC1, MPHOSPH10, PSMA1, PSMB7, FADD, KAT2B, TPR, FAS, PRMT5, RAD23B, CDK4, RPL27, RPLP2, TGFBR2, H4C6, CREB1, ITGB4, NCOR2, EIF3M, UBC, BTRC, COX7A2, RELA, RPL37, ITGA2B, IGF1, ILK, FKBP5, EIF4A1, UBE2L6, KRAS, EXOSC10, MDM2, HSP90AA1, ULK1, YWHAZ, SCMH1, PSMA6, HIF1A, COL11A1, IMP3, DDX47, NRAS, IL1RAP, MCL1, RPL19, H2AX, RPL8, RPL15, RUNX2, DSP, CTNNB1, RAB11A, BMPR2, RPS6, WDR43, GABARAP, BECN1, SGO1, KAT5, KLF5, COX6C, IRAK1, WNT5A, CDK1, HSPA1A, NCOA3, RPS25, NGFR, UQCR10, RAE1, TAB1, ABCE1, MYH10, H2AC14, MAP1LC3B, DOCK4, ATP5PD, TXN, PAK1, RPL32, ITGAV, PUM3, SAP18, CREBBP, HSPA1B, GADD45B, RPL26L1, PSMD8, FLT4, RPS27A, TNF, PRKCI, RNF31, NFE2L2, RCL1, IKBKB, FBL, ITGA2, MAPK9, TGFB3, FYN, HNRNPA2B1, WASL, MAPK3, POLR2L, RPL18, ADAMTS3, ETF1, SKP2, MITF, LTV1, CREB3, ISCU, RRP7A, RPLP1, STAT1, CLOCK, RPSA, RPS24, RPS3A, GPX1, SIRT1, PSEN2, ITGB3, RRS1, AKT2, TOPBP1, IFIT3, JAK1, BYSL, H2AJ, NOL6, CCT8, RPL36, HBS1L, CCNB1, CCL2, DCN, DHX9, RB1, PRKCZ, ICAM1, CASP10, DIS3L2, PSMB10, ITGA5, ARHGDIA, TBK1, SP3, COX5B, RPL13, TCP1, UQCRFS1, CCT4, NOC4L, EEF2, SETDB1, NUP133, UTP18, SP1, NFKB2, CUL1, IL1R1, SMARCA4, DNMT1, HSPB1, SNU13, EEF1B2, RAC1, RBL2, RANBP2, PSMA5, DVL2, GAB1, HSPA6, RPS12, SMO, TNFAIP3, RSU1, CASP6, BTF3, HSPA5, RBL1, TBL3, TLR3, EIF3C, IFIT2, RPL30, EIF3D, PLG, PRKCA, ATG9A, H2AZ2, MRPL17, GLI3, H2BC5, RPS9, IFIT1, RPS4X, COX7C, RPL5, PELO, COX6A1, MMP3, NCOA1, CDK6, PDCD11, SIN3A, THBS1, ERC1, KRR1, PIK3C3, RPL36A-HNRNPH2, GRB2, GTF2H4, ATG7, CEBPD, ERCC1, PNO1, TRADD, WDR36, HRAS, PSMD13, DNMT3A, PSMB8, UBE2V1, CCNT1, MKNK1, CSNK1E, RNASEL, DNMT3B, NR3C1, RPS13, PSMD4, PPP5C, TGFB2, PPIB, RIOK2, ARF6, BMS1, ATP6AP1, GTF2B, FAU, FN1, RPL14, SMAD6, PIAS4, MAP1LC3A, TP53BP1, MCM4, COL3A1, NUP93, TRIP6, HSP90AB1, TLL2, ELOB, YES1, TLR4, SEC13, FGFR2, ATP5MC3, NTRK1, RPL24, CASP8, RPL22L1, WAS, MSN, IMP4, RBBP8, SHC1, H2AC6, EIF2S3, RPS18, PML, WDR31, SUMO2, XIAP, H4C14, WDR46, STK11, FOS, H2AC20, RPS15, PSMC5, PTPN1, CASP3, H2AZ1, MMP1, RPS26, HDAC1, H2AC1, BUB1B, RPL4, CSNK1D, PPARG, CDKN1B, PXN, MAP3K14, VTN, MET, AHR, PSMB9, CASP9, RPS5, EIF3F, PSMA4, H4C8, SNRPF, PSMB1, H2AC12, CSNK2A1, EFNB1, PLK1, NHERF1, FGF7, CEBPA, H4C13, SMURF1, PRKACB, RPL12, MTOR, NUP98, ITGA3, TNFRSF10A, CHD4, ACTR3, TRAF1, JAK2, NDUFA5, SOS1, MMP2, NDUFA2, ADAMTS2, GTPBP4, UQCRC2, CENPA, PSMB2, UTRN, SQSTM1, ATM, GTF2H1, DNAJB1, NEDD4L, RPL6, EEF1D, COX5A, HDAC3, TIMP3, STUB1, PIK3R1, RPL35, GJA1, RPL26, PMAIP1, PLCG1, MAPK14, EIF3A, PIAS3, RPL9, HEATR1, MT-CO1, ESPL1, UBE2D1, UTP14C, CCNH, EIF3K, RRP9, GABARAPL2, PSMB11, TAF10, FOXO1, ITGA1, BDNF, SEC61A1, KIT, RIOK1, SMC2, EGFR, EZR, SMC4, COL1A2, SMURF2, DCAF13, CCNA2, RPL23, SRC, BMP1, RPS23, CHUK, IL2, ANXA2, RPS29, JUNB, RPS11, PTEN, STAT3, EIF3J, H2BC6, RPL7, NOP56, H4C2, ATG3, H2AC7, OAS2, UTP3, BUB1, ITGA7, H4C4, RPS8, UBE2I, ITGB1, RND3, TGFB1, CDK7, PA2G4, NOTCH4, NR4A1, UBB, CAV1, TIMP1, PIAS1, TNFSF10, RPL10, COL5A1, SUMO1, PRKACA, FCF1, DYNLL1, CDKN1A, PSMB4, SMAD9, NOS2, PSMD7, SDHB, MMP7, RHOA, GNAI3, NFKB1, STAT5B, DVL3, PIK3CA, RPL31, PSMC4, UQCRB, RARA, HSPA4, COMMD10, H2BC13, RPL37A, RPL29, ATF3, IGFBP3, DVL1, UBE2N, RPLP0, MRPL49, BABAM2, EHMT2, OGDH, WNT1, VDAC1, EIF3H, MAPK6, RPS27L, ACVR1C, SORT1, JUN, TRIM28, BARD1, PAK2, BAX, RPA2, SMAD7, EEF1G, RPL27A, RIPK2, AP3B1, RFC2, CDH1, PPARA, FOSB, EIF3I, WIPI2, INCENP, LUM, CAT, MRPS7, TNC, ATF2, UTP11, EIF2S2, ROCK2, BMP2, RPL28, PSMD1, CCND1, GNAT2, NXF1, NOP58, PARD3, RPL34, MAP3K7, CAMK2D, RPL17-C18orf32, EIF3E, RPL39, RPL18A, HMGB1, SOD1, TAP1, MAX, ATP5F1A, BIRC3, EIF3B, BAG4, UTP14A, RPS19, UBE2D3, TP53, PSMD6, NGF, TNFRSF1A, PTPN11, RPL36AL, H4C11, RPL21, FOXO4, RSL24D1, ITGB5, ERBB4, SMAD4, PSMC2, PSMD2, PSMA7, RPS21, MX2, RNF4, STIP1, COPS5, UTP15, BCL2L1, RXRA, RPL10A, E2F4, MAPK1, NCOR1, ATG16L1, PSMD14, RPS20, UQCRH, NOB1, KDR, NOP14, H4C15, LAMA2, DAXX, MAPK11, TRAF2, RAF1, CXCR2, RPS2, FBN1, CSNK1G2, EMG1, PLEC, EEF1A1, XBP1, SEPTIN7, PWP2, FASN, ATF4, H4C3, PSMC1, HSD11B1, CCNE1, H2BC21, CCND3, COXFA4, H2AC18, HSPA8, UTP20, IL1B, MCM7, SERBP1, CASP4, EXOC4, MRPS9, EIF2S1, COMMD1, EXO1, RPS3, GSK3B, EIF1, TIMP2, PTTG1, RPS15A, BIRC2, NFKBIA, ARPC4, TRAF3, MT-CO2, NME1, COX7A2L, RACK1, HNRNPD, GADD45A, CDK8, MYD88, PSMC6, AXIN1, SMAD3, ABL1, DDX49, CYCS, UQCRQ, PSMD3, RPL38, HDAC6, SERPINE1, XPO1, ITGB7, CCND2, ACVR1, RPL13A, MMP14, RPL7A, NUP107, EIF3G, DOCK1, CDC42, RPL36A, TOMM20, RARG, MT-CO3, FZD2, KIF20A, PSMD9, ITGA6, WDR3, BCL6, BID, EIF6, HGF, ATG10, UBA52, COX8A, PRDX2, HNRNPM, H4C12, IQGAP1, BCL2L11, EZH2, UBE2D2, UTP6, FZR1, CDKN2A, PLAT, AKT1, PSMD10, XPC, PSMB5, CALM1, H2BC12, HDAC2, H4C1, WDR75, GNAI2, AKT3, RPL23A, PCNA, GABARAPL1, GTF2E1

Column: ao4c06708_si_001.xlsx-S10-Unnamed_2
Genes (719): CDC27, NGF, TNC, S100A4, JUNB, EIF6, CREBBP, H2BC12L, RNF31, CASP3, FOXO4, FOS, CALM1, MMP9, IL1R1, ITGB1, PSMB11, CDK2, MAX, ARPC4, NCAM1, COX7A2, NSA2, EIF3L, XPO1, ITGB2, KAT2B, APP, PSMD8, RPL26, BTRC, NUP133, PUM3, NCOA1, ABL1, RIPK2, DNMT3B, ATP6V0B, CAV1, H2BC12, TP53, UQCRQ, RPL24, CSNK1E, PML, MYC, YAP1, MX2, NOP14, ATP5PD, UTP14C, RUNX2, IFIT1, XRCC4, MAPK11, CDKN1A, CDH1, RPSA, BCL6, WIPI2, CD9, GPHN, SMAD3, LTV1, PPARG, PRDX2, RNF4, FOXO3, H4C14, TBK1, ATP5F1A, CDK4, COPS5, RIOK1, HSPA5, H4C3, HSP90AB1, PCNA, TRAF2, RPL31, NUP98, RRP7A, PIK3CA, CUL1, RPL36, BMS1, DDX47, HNRNPM, BCL2L1, ATG7, RPS5, EGFR, RPL4, RPL23, DVL1, ILK, E2F4, XPC, ATF3, PSMD14, PSMC1, EEF2, KAT2A, CREB1, CRY2, FZD2, STIP1, NUP62, AKT3, TLR3, KAT5, BECN1, MMP7, HDAC1, COX7C, WDR31, VEGFA, RPL5, MRPL49, EIF4G1, SEPTIN2, PSMC4, DSP, SDHB, HNRNPA2B1, PRKCI, CCT8, UBB, PTTG1, PSMB8, GADD45A, RAC1, NAMPT, RPL22, SKP2, H2AC18, INCENP, EIF4A1, GNAI3, H4C11, IMP3, UTRN, ANXA2, MAP3K7, KIT, YWHAZ, EEF1A1, RPL10, CEBPA, RPS23, EGR1, ATG12, NCOA3, RPL39, RPL23A, DAXX, CDC42, EEF1B2, BMP2, HSPA4, RPL18, CEBPB, KLF5, PARD3, SOD2, MAP2K4, H2AX, NCOR2, EIF3H, SIN3A, RPL32, MAPK8, WDR36, IKBKB, POLR1B, CDK1, PARP1, RPL10A, PAK1, EPHB2, BIRC2, MRPL17, PSMB1, NRAS, WNT5A, SMAD2, TNFRSF1A, COX7A2L, SEM1, TLL2, FADD, RPL28, NUP153, BMP1, TRADD, CHD4, CHEK1, EXOSC10, NR4A1, PPP2CA, NUMB, RPL11, GTF2B, CREB3, H2AC7, SMURF1, CCNB1, MMP14, H4C12, CCND2, NFE2L2, RPS26, MT-CO2, RPS13, RPL27, PSMC3, PTGES3, TOPBP1, ATG9A, WNT1, RPS9, AKT1, TXN, CCL5, PRKCZ, RB1, MYH10, PSMB10, H2AZ1, FAU, MMP2, RAF1, PSMA1, SRC, ITPR2, ATM, RPS24, PSMA7, ARF1, BABAM2, ERBB4, CLOCK, XIAP, WDR46, UBE2D2, HSD11B1, PSMB5, RPL3, SQSTM1, BCL2, SERBP1, CDKN2A, EDNRB, ARPC1B, PSEN2, COX8A, RPL36A, GTF2A1, CTNNA1, PSMD6, DOCK1, H2BC6, HDAC6, RPL17-C18orf32, PIAS3, RPS4X, RPL38, BCL2L11, ITGB7, MT-CO3, SEC13, STAT1, EZR, ARHGDIA, COX4I1, CCNT1, PSMA5, RPL13A, EIF3F, CSNK1G2, H2BC15, MX1, SORT1, HGF, NME1, ATG5, KRAS, ATG16L1, UQCRFS1, HDAC3, PSMD13, NUP93, LAMA2, NME2, HDAC2, RBL2, MSN, ITGA5, PRKCA, FKBP5, AKT2, CCNA2, RAD23B, TNFAIP3, TBP, EIF3I, RPA2, RPS15, WDR43, MITF, IFIT2, TRAF3, HSPA6, BMPR1A, UBC, PSMB2, CARM1, RPS18, YES1, ITGA2, EP300, RPS27L, GNAI1, UBE2V1, UBE2N, MAP1LC3B, EIF3B, RPS2, NFKB1, NOTCH4, AP3B1, FGFR2, PTPN11, RPL22L1, CHD3, PPP1R8, NUP188, RELA, MCM4, USP10, RPLP2, TCP1, CDK8, VCP, TXNIP, AXIN1, NCOA2, CHUK, RPL12, GLI3, TSR1, SERPINE1, EZH2, NEDD4L, IRAK1, PHB2, RAE1, NUP214, CTNNB1, RPS21, H2AC20, ITGB5, CXCL8, RPL34, H3-7, BUB1B, PRKACA, RPS10-NUDT3, HIF1A, SMC4, PSMC2, HMGA2, PMAIP1, RPS29, RRS1, MYD88, COL7A1, RPLP1, ATG4B, PIK3R1, PSMD10, RPS10, RPL26L1, H2AZ2, MT-CO1, CXCR2, HSPA8, GTF2H4, DYNLL1, CCNE1, MAPK14, RIPK1, MAPK6, MMP3, CDC20, UQCRC2, RPL27A, EIF3M, H4C5, ITGA1, TIMP3, WDR3, CDK9, ATG3, ACVR1, CDK6, DAPK1, H2AJ, EMG1, EIF1, ITGAV, RPL13, RPP38, TP53BP1, GABARAP, IL6, HSPB1, COL11A1, SUCLG2, RACGAP1, STAT3, TOMM20, UBA52, ITGB3, GJA1, ITGA2B, CFLAR, EIF2S2, IL1RAP, RPL7, EXO1, RPLP0, ROCK2, H4C9, HSP90AA1, MCL1, PLEC, CASP4, TLR4, BMPR2, ARF6, UTP14A, TGFBR2, NFKBIA, H4C1, GNB1, COL1A1, PSMD1, SRSF3, RSRC1, ADAMTS2, TPR, ADAMTS3, PSMD3, CD44, TGFBR1, WAS, RARA, CASP6, RPL37A, TXNRD1, SMC2, JAK2, NOC4L, FN1, ESPL1, ULK1, NDUFA5, SP3, NCOR1, RPS3A, HNRNPD, ELN, EEF1D, KIF4A, CCNH, BTK, H2BC21, H4C8, MDM2, RPS19, CCND3, HRAS, MMP1, MCM3, PXN, YY1, DCAF13, HBS1L, NOS2, NTRK1, COL5A1, GTF2E1, PSMB3, CEBPD, FOSB, UBE2D3, SMAD4, RXRA, FAS, IFIT3, JUP, PWP1, RPL15, TRRAP, PSMD4, VTN, PSMB9, HSPA1B, DVL3, MCM7, PSME3, HMGB1, STK11, CDK7, ROCK1, IGFBP3, ACTR2, COX6C, POLR2L, PIAS4, XRCC6, HEATR1, DNMT1, CASP9, H2AC6, SMURF2, FAF1, H2AC12, RCL1, ROBO1, FOXO1, FBN1, CCR2, BUB1, H2AC14, DDIT3, H2BC9, DHX9, PPARGC1A, GTF2H1, PSMA6, RPL30, RARG, RPS25, RACK1, RPS15A, CDC37, H2AB1, NUP37, COX5A, COXFA4, JUN, RPL7A, RPS8, MET, WWTR1, EIF1AX, UBE2A, UTP11, IKBKG, LUM, SETDB1, NFKB2, TIMP2, UQCR10, SNU13, ITGA6, TBL3, FCF1, SP1, SMAD1, CASP10, FLT4, PSMC6, PSMB7, GRB2, PSMB4, PRKDC, SUMO2, NOL6, H2AC1, SHC1, ATG10, H4C4, GPX1, RBBP8, NR3C1, STAT5B, EIF3A, COL1A2, FZR1, JAK1, PLG, TGFB1, CYCS, CENPA, ITGA7, PSMD9, CSNK1D, BID, SMAD7, RPL14, EHMT2, PSMD12, BAX, ATF4, TRAF1, RHOA, SOD1, SUMO1, RPL29, SMAD5, PSMA3, CTNNBL1, THBS1, RNASEL, PRMT5, TAF10, SMARCA4, TGFB2, RPS6, PPARA, MORF4L2, H2BC11, RPS28, COMMD1, UBE2D1, ERC1, TNF, UTP4, RPL6, H2BC17, MAP3K14, MAPK3, RPL9, ISCU, CDK5, SAP18, NOP56, KDR, KIF20A, CSNK2A1, PTEN, RPS14, ACAN, LRP1, TAB2, UTP15, SMAD9, RPL36A-HNRNPH2, PLK1, DOCK4, PDCD11, RPS20, H4C15, BDNF, ACTR3, COL3A1, BAG4, EIF3C, CCT4, KIFC1, PAK2, SMAD6, CHEK2, HSPA1A, MKNK1, WDR75, ACACA, BIRC3, COX5B, H4C13, EIF4G2, TJP1, MAP2K7, MAP1LC3A, RANBP2, GSK3B, FGF7, H2BC5, RPS27A, TET2, NXF1, UBE2I, H4C2, TRAF6, ATF2, TGFB3, RBL1, SOS1, TNFSF10, MAPK9, UQCRB, H2BC13, CASP8, PSMD2, PSMD11, SEC61A1, PTK2, RPL36AL, PSMD7, RPL21, PRKACB, BTF3, TPT1, UQCRH, ETF1, PTPN1, AURKB, GTPBP4, PSMC5, FYN, EEF1G, GNAI2, MTOR, ARRB2, IQGAP1, CDKN2D

Column: ao4c06708_si_001.xlsx-S11-Unnamed_1; ao4c06708_si_001.xlsx-S11-Unnamed_2
Genes (833): EIF3C, EIF3B, SOS1, TGFB3, FAF1, EIF3I, CHUK, HSPA8, SUCLG2, CASP9, MPHOSPH10, KAT2A, BMP1, XIAP, ATP5MC3, PSMD4, NCOR1, H4C6, RIPK2, FZD2, PSMA6, TPT1, ROBO1, RPL4, HIF1A, PSMC5, ITGA3, GTPBP4, SEC13, CDK7, TGFBR2, PSMB8, NUP214, RPS11, MAPK8, IFIT2, TSR1, RPL3, SMAD5, CAT, FLT4, MRPL17, PPP1R8, TBP, RPL13, NOC4L, H2BC12L, GLI3, PTK2, SMARCA4, LTV1, SEM1, RPS2, ITGB7, WNT1, H4C5, TLR3, WAS, H2AC7, KLF5, ITGB2, PSMD13, CTNNB1, DVL2, LRP1, RPA2, IL1RAP, RRP9, EIF3F, MMP9, RPL39, PLEC, HSPB1, RAB11A, ABL1, CASP10, MAX, CUL1, PSMB2, WDR46, RPL14, ELOB, STAT3, TRRAP, NOP58, HSPA6, PSMD6, SIRT1, RPLP1, SMAD1, SMAD4, HSD11B1, EIF3E, RHOA, PSMA5, PRKCA, ESPL1, UTP18, IGFBP3, NCOA3, GABARAPL1, ATF4, NUP37, SOD1, EIF6, SNRPF, ITGB1, AURKB, OGDH, UTP15, RPS8, UBE2V1, NR3C1, NFKB1, TOMM20, AP3B1, CAMK2D, ATG12, MKNK1, COX6A1, RPL23A, RPL9, CHD3, RIPK1, CD9, PSME3, CCND1, RPL13A, MAPK11, CLOCK, FOXO3, XPO1, BCL6, GJA1, COL5A1, EIF3A, UBE2L6, UQCRB, AKT2, UQCR10, CARM1, ARF1, PSMD1, H2BC11, MRPS7, JUN, IQGAP1, PSMA4, NUP62, ACACA, XBP1, PPP2CA, FASN, RPS15A, H2AJ, PSMB1, WDR75, CDK2, HSPA4, SEPTIN7, HSPA5, ABCE1, NEDD4L, EIF4A1, PIK3C3, ARHGDIA, ITGB4, TRAF6, CCNH, MAP2K7, EXOC4, CCNB1, RB1, UBC, WNT5A, JAK2, H2BC13, H4C9, ICAM1, RPL26L1, RPS12, PPARGC1A, ITGA1, BIRC2, BTRC, TLR4, PSMB3, NXF1, MTOR, CENPA, H4C8, NUP107, IL1B, HDAC3, MCL1, HMGB1, PSMA3, FGFR2, RPS29, GADD45A, PSMB4, TGFB1, RRP7A, PSMD7, UQCRH, ACVR1, H2AC18, IFIT3, EIF3J, CHD4, NOP14, UTP20, MMP3, ATP6AP1, CDKN2A, RACGAP1, TJP1, ARRB2, BARD1, EZH2, WDR31, RPL34, SMAD7, MCM7, RPS14, TAB2, CHEK2, BID, CAV1, NHERF1, MAPK14, COX5A, PPIB, GNB1, FAU, EIF1AX, CALM1, MAPK9, TIMP2, SQSTM1, AXIN1, HBS1L, RPL10, ACTR3, RSU1, BMPR1A, H2AC14, ATF3, RBL2, RPL37, ITPR2, H2BC15, RPL30, PSMB11, CREBBP, RPL36A-HNRNPH2, ARPC4, UTP4, RPL12, RPL17-C18orf32, NRAS, EPHB2, MX1, EEF1A1, CD44, BUB1B, COMMD1, ITGA2, IKBKB, STK11, EZR, BUB1, HGF, NCOA1, UTP6, ATP5PD, CCND2, RPS6, JUP, XRCC4, H2AC1, PRMT5, CDK9, EEF1G, H4C12, WDR36, TXN, PSEN2, IL6, RPS27A, CDK6, PIK3R1, RPL36A, CDKN1A, RPS10, EEF2, SETDB1, PPARG, NCAM1, PSMD2, RPS18, SEPTIN2, RIOK2, DAXX, ATG7, COX7C, ITGB3, CHEK1, GNAT2, PIAS4, RBBP8, ARPC1B, RPP38, WDR43, EIF1, HMGA2, DVL1, ARF6, FADD, RACK1, ATG3, PWP2, MAPK1, PSMD12, BAX, NAMPT, ISCU, LAMA2, BABAM2, EIF3G, IGF1, XPC, ACVR1C, RPL5, SERPINE1, ATG16L1, COL1A1, GABARAPL2, RPL10A, AKT3, ITGA5, RPL27, GTF2B, BCL2L1, VDAC1, FBL, BECN1, GNAI2, HRAS, CEBPA, JUNB, GTF2A1, NOB1, CCNT1, PSMD9, NSA2, ELN, PSMC3, MAP2K4, HSP90AA1, RPL18A, E2F4, MMP2, PARP1, SKP2, H2BC12, RFC2, H2BC21, H2AZ2, UBE2D1, MMP7, BAG4, BCL2L11, H3-7, RPL27A, S100A4, MAP1LC3A, RPS27L, XRCC6, TGFBR1, KIF4A, PSMA7, RPL11, BIRC3, EFNB1, AKT1, ANXA2, PSMA1, PSMD11, ADAMTS2, COX6C, NUP153, COX5B, MORF4L2, NR4A1, DAPK1, ATG10, MDM2, NUP93, RPSA, LMNB1, CCT8, ROCK1, JAK1, RPL29, NFE2L2, RPL38, EMG1, PMAIP1, KRAS, TP53, ATG5, SMC2, DIS3L2, PPP5C, THBS1, RPL7A, SRSF3, TCP1, ADAMTS3, NOP56, CCL2, RPS16, GNAI3, PLG, TXNIP, VCP, PML, ERBB4, UTP11, ITGA6, YY1, UTP3, NCOA2, EIF2S1, COL7A1, ATP5F1A, WDR3, ATP6V0B, TNFAIP3, TNFRSF10A, H4C13, GABARAP, MCM4, SMO, PELO, PSMB7, MAPK6, GTF2H4, SMURF2, CXCR2, CDK1, RSL24D1, HSPA1A, PSMD10, PTPN11, ATG4B, NFKB2, UBE2I, SORT1, DDX47, TIMP1, NDUFA5, CXCL8, PDCD11, MT-CO3, DNMT1, CCND3, EIF4G1, RPL7, CDH1, ITGA2B, COL1A2, FOXO1, MT-CO2, PXN, PLAT, ARF5, RPL28, EEF1D, AHR, RPL26, DNMT3B, FOS, GAB1, DSP, RPL36, MMP14, CDK4, PSMB9, WASL, SHC1, CDC27, NDUFA2, COL3A1, MYD88, UTP14A, RPS9, EIF5B, SMAD6, CDKN1B, ERCC1, PIAS3, WIPI2, GNAI1, PA2G4, RPS26, CASP4, H2BC5, EIF3M, RBL1, MYC, RARG, TRAF3, H2AC6, CFLAR, EEF1B2, CCNE1, TGFB2, PPARA, ATG9A, TET2, RSRC1, NCOR2, RPL18, HEATR1, CCNA2, UBE2D2, SMAD2, H2BC9, PAK2, SP1, H2BC6, CDK8, RPS10-NUDT3, NME1, TAP1, EXOSC10, CSNK1D, RPL22, NME2, MAP3K7, UBA52, SNU13, SUMO1, TAB1, STUB1, H4C14, TP53BP1, CASP3, PTEN, H2AC20, PSMC1, MMP1, NUP188, BCL2, ACTR2, HNRNPA2B1, PSMC2, ATF2, PSMD8, FAS, HDAC6, HDAC2, PSMC6, EHMT2, H4C15, ETF1, FGF7, PRKACA, KDR, NOTCH4, FZR1, RAD23B, HDAC1, RPS5, BTK, FYN, EGR1, KRR1, SUMO2, TNC, PLCG1, CSNK1G2, PRKACB, SIN3A, NOL6, H2AX, RPS15, SMC4, CBL, CDKN2D, OAS2, PIAS1, TBL3, TRAF1, MX2, RPS20, BDNF, ULK1, ITGB5, MAP3K14, RPLP2, IKBKG, PAK1, RPL31, RPL21, RELA, IMP3, RPL6, DOCK1, FBN1, EIF3L, TRAF2, UBB, PUM3, H4C2, PTGES3, CRY2, FOSB, RPS4X, RUNX2, GRB2, USP10, IFIT1, EIF2S3, RPS21, RPS13, RPS25, COPS5, TNF, NGFR, FKBP5, PRKCZ, COMMD10, NGF, CASP8, POLR2L, TRADD, PRKDC, UQCRFS1, DHX9, SEC61A1, TNFSF10, MRPL49, SCMH1, DOCK4, BMPR2, MSN, RAF1, HSPA1B, HNRNPD, TXNRD1, PSMB5, KIF20A, NUP133, GADD45B, ROCK2, CASP6, BTF3, INCENP, CTNNA1, ATM, ERC1, RPS28, PRKCI, NUP98, CCT4, SMURF1, PRDX2, COX7A2L, RAC1, ITGAV, EGFR, RPS23, CDC37, RPL24, MAP1LC3B, PSMB10, MITF, SOD2, MYH10, TLL2, RAE1, STAT1, MCM3, DVL3, EDNRB, TNFRSF1A, DDX49, IL1R1, COX4I1, SMAD3, CREB3, CREB1, MET, SP3, TPR, LUM, FN1, CCL5, CDC42, RPL37A, PIK3CA, NTRK1, COX8A, DNMT3A, EIF4G2, H2AB1, RPS19, PWP1, GPHN, TOPBP1, PNO1, TIMP3, NUMB, RPS3A, PTPN1, MRPS9, TRIP6, EIF3D, BYSL, SMAD9, MT-CO1, YWHAZ, STAT5B, COL11A1, RNF31, KIFC1, GTF2E1, BMS1, UBE2D3, SGO1, ILK, KAT5, RRS1, CSNK1E, RIOK1, DCAF13, H2AZ1, CYCS, UTRN, RXRA, HNRNPM, DCN, ACAN, RPS24, UTP14C, XRCC1, RND3, RNASEL, NOS2, GPX1, UBE2A, GRN, RPL8, PTTG1, CEBPB, EIF2S2, H2AC12, TBK1, BMP2, SERBP1, CDK5, EXO1, UBE2N, DNAJB1, CEBPD, IL2, TAF10, NFKBIA, H4C1, DDIT3, PSMD3, CTNNBL1, PLK1, PCNA, UQCRC2, YES1, POLR1B, IMP4, VEGFA, CSNK2A1, EP300, YAP1, KIT, DYNLL1, RARA, SNAI1, PSMC4, SAP18, H4C3, RPL32, STIP1, RPL35, RANBP2, KAT2B, PARD3, RPLP0, PSMD14, PHB2, H4C4, RNF4, RPL15, WWTR1, VTN, UQCRQ, RPS3, HSP90AB1, CDC20, RPL19, RPL36AL, RCL1, EIF3H, SRC, APP, FOXO4, EIF3K, FCF1, CCR2, GSK3B, IRAK1, GTF2H1, COX7A2, H2BC17, COXFA4, ITGA7, RPL23, MAPK3, SDHB, RPL22L1, H4C11, TRIM28
